Paper: PMC8499921 (part 2 of 2)
Gene lists read by software from the paper's tables and supplementary files (Rummagene). Names were converted to human gene symbols, whatever the organism studied; row order is not kept.

Column: 20210710-supporting_information_table_s1_bbab373.xls-C_Herbal_ingredients_targets-Unnamed_34
Genes (6): NR1I2, NPM1, CASP7, SLC6A3, JUN, ALOX5

Column: 20210710-supporting_information_table_s1_bbab373.xls-C_Herbal_ingredients_targets-Unnamed_35
Genes (6): ADRB2, HAS2, ICAM1, CYP1B1, IL6, ECE1

Column: 20210710-supporting_information_table_s1_bbab373.xls-C_Herbal_ingredients_targets-Unnamed_36
Genes (6): AHSA1, GSTP1, ADRA1D, MCL1, CALCR, ALOX5

Column: 20210710-supporting_information_table_s1_bbab373.xls-C_Herbal_ingredients_targets-Unnamed_37
Genes (6): SLC6A4, AHR, ITGB3, BIRC5, CASP3, HAS2

Column: 20210710-supporting_information_table_s1_bbab373.xls-C_Herbal_ingredients_targets-Unnamed_38
Genes (5): TP53, GSTP1, PSMD3, IL2, OPRM1

Column: 20210710-supporting_information_table_s1_bbab373.xls-C_Herbal_ingredients_targets-Unnamed_39
Genes (5): NCOA2, AHR, ELK1, CCNB1, SLC2A4

Column: 20210710-supporting_information_table_s1_bbab373.xls-C_Herbal_ingredients_targets-Unnamed_40
Genes (5): NCOA1, TYR, NFKBIA, PSMD3, NR1I3

Column: 20210710-supporting_information_table_s1_bbab373.xls-C_Herbal_ingredients_targets-Unnamed_41
Genes (5): SLC2A4, IFNG, DIO1, RXRA, POR

Column: 20210710-supporting_information_table_s1_bbab373.xls-C_Herbal_ingredients_targets-Unnamed_42
Genes (5): SLC6A2, IL4, ODC1, PPP3CA, NR1I3

Column: 20210710-supporting_information_table_s1_bbab373.xls-C_Herbal_ingredients_targets-Unnamed_43
Genes (5): TOP2A, INSR, ADRA2B, CASP8, GSTM1

Column: 20210710-supporting_information_table_s1_bbab373.xls-C_Herbal_ingredients_targets-Unnamed_44
Genes (5): DIO1, TOP1, GSTM2, F7, GSTP1

Column: 20210710-supporting_information_table_s8_bbab373.xls-A_ds_statistics-Unnamed_1
Genes (129): SMAD7, EGR1, SPI1, PRKCB, IL16, GNG2, ARF1, DDX1, CDK4, PARP1, ATF2, RB1, LCK, EGFR, MAPKAPK2, GAPDH, PAK2, BAD, CCL2, PRKCA, EIF2AK2, IFNG, MCL1, PPARG, RNASEL, CCL7, HSPB1, CCL5, IRF1, FBL, IL5, TBK1, JAK1, GRB2, IL18, BAG3, TP53, GNAI2, VCP, KPNA2, SRFBP1, CASP8, BCL2L1, IL2, PHB1, EZR, TRAF3, EIF2S1, ENPP1, CALM1, SOCS3, NMI, PHB2, HLA-B, PRSS2, CAMK2D, ITGAL, SUMO1, CBL, HPGDS, UBE2I, CTSB, PRKCQ, FOS, BCL2L2, NFKB1, PIK3CA, DUSP1, MAPK1, TNF, EEF1A1, NPM1, ALB, SOD1, PSMC1, HSPA5, SLC3A2, PPIA, DDIT3, GNA11, NOS3, TRAF6, CSNK2A2, IL6, BECN1, PTBP1, BAK1, DDX5, UBB, MAPK3, CASP6, RUNX1, CCND3, IL13, MAPK14, BID, MAVS, ATP1A1, EIF2AK3, CREBBP, CCR1, RPS27A, SGTA, IFNB1, STAT2, PSMC6, SHC1, SARS1, PIK3R1, RELB, SH2D3A, CEACAM1, AHSG, ITGB1, SPTAN1, HNRNPA1, IRF3, SMAD3, PML, PLA2G4A, CTSL, POU5F1, STAT6, PRKCE, RCHY1, ERN1, CCR5, MAP3K11, CREB1

Column: 20210710-supporting_information_table_s8_bbab373.xls-A_ds_statistics-Unnamed_2
Genes (142): POLD1, AQP1, ADA, VHL, PIK3CB, PTGFRN, GNG4, PPP1R15A, ITGA6, CXCR3, ADAM17, CD3E, TXN, ANPEP, ANXA11, IL4, EIF2AK4, CD3D, CD40LG, SRPK1, ACE, IL1A, CEMIP2, GNB1, CD34, MYOM2, STING1, GNG5, TRIM25, CCR3, ICAM2, KPNB1, CANX, CEACAM5, NLRP12, GZMA, PVR, CXCL8, F11, PIK3C2A, CCL3, GBF1, CCL11, CD46, GNAI1, ANXA2, TGFB1, TOLLIP, ADAR, F11R, HELLS, EIF4E, APOA1, SERPINE1, HFE, BMP6, HLA-C, TJP1, TLR10, CAPRIN1, PIK3CG, GNAS, GNAI3, HSP90B1, PCSK5, APOBEC3G, CST5, F8, IL1B, MAP1LC3A, CAPN5, PIK3C2B, CHKB, KPNA4, DROSHA, ITGA5, TTR, APOE, CLEC4G, PIK3CD, F10, PGLS, USP7, SCARB1, SLC40A1, IL10, FAH, CD3G, ANXA5, PCSK7, IRAK3, PIK3R2, CST3, CEACAM3, MCRS1, HLA-A, ISG15, ITGA1, CD14, VAPA, TFRC, USP15, CLEC4M, RHOB, CRP, IFNA1, MBL2, GNA13, PRKRA, CD151, PIK3C3, PI4KB, CD79A, ACE2, FCER2, CCL4, CBLB, GNG7, G6PD, TF, PYCARD, IFIH1, ICAM3, GNB2, ZCRB1, IFITM1, CAT, CD81, MX1, PPIF, FCGR2A, CD4, FGF2, ISG20L2, IFNAR1, CSF2, IFI27, FURIN, GOT1, CARD9, ALCAM, DPP4

Column: 20210710-supporting_information_table_s8_bbab373.xls-A_ds_statistics-Unnamed_3
Genes (37): HLA-DRB1, HAVCR1, CD209, PALS1, PLA2G2D, UBD, CXCL11, IFI30, IFITM2, MASP2, HAVCR2, NOP53, LCN2, GPT, APOD, CXCL2, APLN, CXCL9, OAS1, NPTX1, DEFB4A, CXCL10, JPH4, ATP6V1G1, HPN, ISG20, RAPGEF3, PTGDR, CTRL, NUDT2, TRIM56, LMAN1, C8G, TFR2, CP, SPINT1, LCN1

Column: 20210710-supporting_information_table_s8_bbab373.xls-A_ds_statistics-Unnamed_4
Genes (6): IFNL1, IL17A, TMPRSS2, TMPRSS11A, IFITM3, SFTPD

Column: 20210710-supporting_information_table_s8_bbab373.xls-A_ds_statistics-Unnamed_5
Genes (140): BCL2L2, BAX, RCHY1, DDX5, SMAD7, CASP6, CCR1, CCL7, CSNK2A2, RNASEL, NFKB1, UBE2I, IL6, AHSG, IFNG, BCL2L1, PSMC6, ITGAL, SHC1, ENPP1, EIF2AK3, HMOX1, KPNA2, SARS1, EGR1, RELA, SPI1, SOD1, CBL, PIK3CA, MCL1, SOCS3, IL16, MAPK1, MAVS, PPIA, PHB1, PRKCA, SMAD3, GNA11, SGTA, IL13, CAMK2D, CTSL, ARF1, JAK1, PHB2, RELB, GAPDH, TNF, HSPA5, ICAM1, HSPB1, BECN1, IL2, TRAF3, MAPKAPK2, HLA-B, IL5, RUNX1, CASP8, CDK4, ITGB1, BAG3, IL18, HNRNPA1, EGFR, PARP1, CREBBP, CCL2, ATF2, CASP3, DDIT3, MAP3K11, GRB2, FBL, PRKCQ, MAPK8, IFNB1, NMI, MAPK3, PTBP1, CCND3, CEACAM1, BCL2, CCR5, PAK2, STAT2, SLC3A2, STAT6, GNAI2, SH2D3A, BAK1, CCL5, RPS27A, PRKCE, PPARG, PIK3R1, DUSP1, FOS, NPM1, PTGS2, EIF2S1, PTGS1, CALM1, MAPK14, GNG2, TRAF6, PRKCB, LCK, EEF1A1, POU5F1, PML, ERN1, UBB, PSMC1, STAT1, CTSB, PLA2G4A, EZR, BID, BAD, HPGDS, RB1, DDX1, ATP1A1, SUMO1, NOS2, CREB1, EIF2AK2, ALB, NOS3, PRSS2, TP53, SPTAN1, TBK1, IRF1, IRF3, SRFBP1, VCP

Column: 20210710-supporting_information_table_s8_bbab373.xls-A_ds_statistics-Unnamed_6
Genes (5): PTGS2, IL5, MAPK1, CCL2, IL2

Column: 20210710-supporting_information_table_s8_bbab373.xls-A_ds_statistics-Unnamed_7
Genes (69): CREBBP, PHB2, CCL5, IFNAR1, ADAM17, PIK3R1, CD46, CD40LG, DUSP1, HPGDS, PARP1, POU5F1, RNASEL, RCHY1, CALM1, RB1, SUMO1, APOE, EGFR, CDK4, CASP8, MCL1, RUNX1, STAT1, EGR1, EIF2S1, UBE2I, EIF2AK2, NFKB1, VHL, CP, MAPK8, HLA-B, PRKCA, TTR, APOA1, TP53, GRB2, PAK2, LCK, IL16, DDIT3, MAPK3, FOS, CASP3, GAPDH, CD3D, MAPKAPK2, CSNK2A2, RELA, DDX5, PLA2G4A, SHC1, SMAD3, CCR1, CCR3, CCR5, TFRC, ATP1A1, PPARG, BCL2, ALB, ATF2, IFNA1, MAPK14, NOS3, GNAI1, PRKCE, TF

Column: 20210710-supporting_information_table_s8_bbab373.xls-A_ds_statistics-Unnamed_8
Genes (183): GNA13, CANX, SERPINE1, CXCL10, FGF2, ICAM2, CRP, AHSG, BAX, JAK1, CCL4, AQP1, CXCL9, RELB, CBLB, PIK3R2, SGTA, IFNB1, IRF3, CXCR3, IL4, PIK3C3, FURIN, GOT1, PRKRA, CHKB, CEACAM1, STAT6, IL18, PIK3CD, CSF2, PIK3C2B, PRKCQ, PIK3CA, ITGAL, TRAF6, TJP1, CREB1, ARF1, IFITM1, STAT2, KPNB1, PPIF, PIK3C2A, PIK3CG, MAP1LC3A, HLA-C, CAMK2D, ALCAM, UBB, STING1, F8, HLA-DRB1, PIK3CB, IL13, GNB2, GZMA, CD4, EIF2AK4, PTGS1, ANXA2, CST3, HLA-A, SPTAN1, ERN1, PSMC1, FCER2, ICAM1, TRAF3, TBK1, LMAN1, NOS2, CCL3, HNRNPA1, PML, ITGA1, DPP4, F10, BID, GBF1, GNAI2, APOBEC3G, DDX1, FCGR2A, PPP1R15A, CLEC4G, CCL11, SCARB1, PGLS, PHB1, CXCL8, CARD9, HSP90B1, USP15, DROSHA, CAPRIN1, ADAR, HFE, CLEC4M, VCP, ADA, TFR2, F11R, RHOB, CD3E, ACE2, EZR, CD81, GNAI3, EEF1A1, VAPA, CCND3, TXN, CASP6, FAH, PRKCB, IRF1, IFNG, SLC40A1, MYOM2, ITGA6, C8G, SMAD7, BAG3, MBL2, TLR10, KPNA2, PCSK5, CAT, MCRS1, SOD1, SPI1, TOLLIP, HSPB1, IFI27, PTBP1, ISG20L2, NMI, CD79A, EIF2AK3, SH2D3A, RPS27A, KPNA4, SARS1, CXCL11, POLD1, ITGB1, ANXA11, USP7, MASP2, NPM1, CBL, IL6, SLC3A2, BAD, CTSB, MAVS, GNA11, F11, ITGA5, HELLS, TNF, SOCS3, CTSL, CD3G, BCL2L1, BAK1, ACE, GNAS, SRPK1, PYCARD, PSMC6, EIF4E, MX1, CCL7, FBL, CEACAM5, PPIA, SRFBP1, CD151, HSPA5, TGFB1, BECN1

Column: 20210710-supporting_information_table_s8_bbab373.xls-A_ds_statistics-Unnamed_9
Genes (62): BCL2L2, CAPN5, ISG15, ANXA5, ICAM3, GNG7, PVR, PTGDR, CEACAM3, ZCRB1, UBD, OAS1, PTGFRN, TRIM25, ISG20, LCN2, CEMIP2, LCN1, NOP53, HMOX1, HAVCR1, PRSS2, RIGI, PALS1, HPN, ATP6V1G1, GPT, GNB1, GNG4, APLN, ANPEP, CD209, IL1A, G6PD, CST5, SPINT1, IL10, NLRP12, IFITM2, ENPP1, NUDT2, CTRL, PCSK7, NPTX1, GNG2, CD34, CD14, CXCL2, MAP3K11, HAVCR2, BMP6, PLA2G2D, IRAK3, RAPGEF3, GNG5, TRIM56, IFI30, APOD, IFIH1, IL1B, PI4KB, DEFB4A

Column: 20210710-supporting_information_table_s8_bbab373.xls-A_ds_statistics-Unnamed_10; 20210710-supporting_information_table_s8_bbab373.xls-A_ds_statistics-Unnamed_16; 20210710-supporting_information_table_s8_bbab373.xls-A_ds_statistics-Unnamed_22; 20210710-supporting_information_table_s8_bbab373.xls-A_ds_statistics-Unnamed_28
Genes (7): JPH4, SFTPD, TMPRSS11A, IL17A, TMPRSS2, IFITM3, IFNL1

Column: 20210710-supporting_information_table_s8_bbab373.xls-A_ds_statistics-Unnamed_11
Genes (74): STAT1, EIF2S1, CDK4, UBE2I, SUMO1, RNASEL, CCR5, CREBBP, DDX5, PPARG, NOS3, PRKCE, CASP3, CP, CCR1, POU5F1, PIK3R1, CALM1, MAPKAPK2, DUSP1, MAPK14, SHC1, HLA-B, RCHY1, IL16, ALB, TTR, PRKCA, RUNX1, CD40LG, CSNK2A2, CCR3, NFKB1, RB1, MAPK1, CD46, CD3D, TF, BCL2, VHL, PAK2, IL2, TFRC, PLA2G4A, CCL5, PTGS2, RELA, EGR1, PHB2, APOE, CCL2, FOS, ATF2, ATP1A1, GRB2, CASP8, EGFR, ADAM17, IL5, GNAI1, IFNA1, IFNAR1, HPGDS, EIF2AK2, LCK, MAPK3, TP53, APOA1, PARP1, DDIT3, MAPK8, MCL1, SMAD3, GAPDH

Column: 20210710-supporting_information_table_s8_bbab373.xls-A_ds_statistics-Unnamed_13; 20210710-supporting_information_table_s8_bbab373.xls-A_ds_statistics-Unnamed_17
Genes (29): GRB2, RUNX1, PRKCB, DDX5, GNAI3, HELLS, PHB2, SPI1, TRAF6, PRKCA, VHL, CSNK2A2, PML, PRKCQ, PHB1, CTSB, UBE2I, STAT2, GNA13, PRKCE, GNAI1, RB1, EEF1A1, CREBBP, HSPA5, NFKB1, RELA, TP53, NPM1

Column: 20210710-supporting_information_table_s8_bbab373.xls-A_ds_statistics-Unnamed_14
Genes (169): TJP1, BECN1, FOS, RELB, ICAM3, POU5F1, ICAM1, GBF1, SLC3A2, CASP6, NMI, EIF4E, PIK3CB, ATF2, FCGR2A, FGF2, SUMO1, ISG15, PTBP1, DDIT3, CDK4, PIK3R1, GAPDH, SARS1, EZR, APLN, TNF, FBL, CALM1, CD4, PCSK7, CBLB, SGTA, PARP1, EIF2AK2, CBL, SHC1, RPS27A, IL2, HFE, GNB2, KPNA4, CCR5, ITGA6, MAPK14, CASP3, IL10, AQP1, ITGB1, MYOM2, DDX1, G6PD, BAK1, TF, UBB, TBK1, PPARG, PTGS2, AHSG, DUSP1, PSMC1, PAK2, MCRS1, PIK3CA, GNB1, KPNA2, HSPB1, PIK3CG, BID, TXN, MAVS, FURIN, NOS3, CEACAM3, APOE, CD3E, POLD1, IL6, BAX, STAT6, CD40LG, ISG20L2, JAK1, CTSL, CD46, BAG3, TRIM25, IL16, PSMC6, USP7, CANX, HSP90B1, IL1A, LCK, BCL2, TGFB1, CCL5, ERN1, ADAM17, USP15, PIK3R2, EIF2S1, IRAK3, MAP1LC3A, MAPK1, TRAF3, ATP1A1, MAPK3, HLA-C, PRKRA, EGR1, TFRC, PPIA, NOS2, CD3G, CD79A, SMAD7, STAT1, GNAI2, SRPK1, ARF1, TTR, ATP6V1G1, PIK3C2B, LMAN1, RCHY1, CD81, F11R, EIF2AK3, CREB1, IFNB1, HMOX1, SMAD3, ANXA2, IRF1, HNRNPA1, IL1B, MAPKAPK2, SERPINE1, CEACAM1, HLA-B, CCND3, BCL2L1, F8, EGFR, IFNG, IFNAR1, CD34, SOD1, CAMK2D, ITGAL, ALB, HLA-A, ADA, BAD, CD151, CASP8, IRF3, CCL2, CST3, FCER2, KPNB1, RNASEL, MAP3K11, VCP, DROSHA, APOBEC3G, SPTAN1, MAPK8

Column: 20210710-supporting_information_table_s8_bbab373.xls-A_ds_statistics-Unnamed_15
Genes (121): OAS1, CCL4, CCL11, NPTX1, SPINT1, CCR3, CCL3, CEMIP2, MCL1, C8G, GPT, SLC40A1, BMP6, UBD, PLA2G4A, APOD, IFIH1, PALS1, LCN1, PGLS, CXCL10, CLEC4G, CARD9, F11, SH2D3A, PTGDR, PRSS2, TLR10, NOP53, GNG5, ANXA5, PTGFRN, ALCAM, DPP4, HLA-DRB1, APOA1, CST5, F10, ACE, CXCR3, STING1, EIF2AK4, ANPEP, HPGDS, HPN, CP, ITGA5, IL13, ACE2, IFI27, RHOB, IFITM1, DEFB4A, PCSK5, ANXA11, CCR1, ENPP1, PYCARD, CXCL8, GNG2, CXCL9, ZCRB1, NLRP12, CAPRIN1, BCL2L2, NUDT2, CXCL2, IL5, CTRL, VAPA, IFNA1, HAVCR1, CCL7, PIK3C3, SOCS3, PLA2G2D, CD14, ADAR, MBL2, CLEC4M, CAPN5, CSF2, RAPGEF3, ISG20, CEACAM5, CD3D, GOT1, RIGI, IFITM2, HAVCR2, PPIF, GZMA, CHKB, GNG4, LCN2, PVR, CXCL11, IL18, TFR2, PI4KB, CRP, CD209, MASP2, PIK3CD, FAH, ITGA1, IFI30, GNA11, IL4, PTGS1, GNAS, PPP1R15A, GNG7, MX1, TRIM56, PIK3C2A, TOLLIP, SCARB1, CAT, ICAM2, SRFBP1

Column: 20210710-supporting_information_table_s8_bbab373.xls-A_ds_statistics-Unnamed_19
Genes (29): POU5F1, CST3, NFKB1, APOA1, IFNG, GAPDH, GRB2, RELA, PTGS2, CHKB, PRKCE, APOE, CASP3, PHB2, ADAM17, RB1, CSNK2A2, TP53, PRKCA, CALM1, TTR, EGR1, PTGS1, AHSG, PRKCQ, CTSL, PRKCB, TF, ATF2

Column: 20210710-supporting_information_table_s8_bbab373.xls-A_ds_statistics-Unnamed_20
Genes (174): APOBEC3G, BID, CANX, SGTA, IL10, IL2, IFNB1, F11R, TBK1, TRAF6, CLEC4G, EGFR, IL18, SCARB1, RCHY1, CASP6, AQP1, BCL2, MAPK3, VAPA, NPM1, HSP90B1, PAK2, DUSP1, RNASEL, NOS2, FGF2, CXCL8, BECN1, TXN, CD3E, MCRS1, GNA13, BAD, EIF2S1, F8, CP, F11, IL16, MCL1, KPNB1, GNAI2, PTBP1, CD151, IL1A, PIK3C2B, TGFB1, CREB1, RPS27A, PARP1, PPIA, SHC1, DDIT3, SMAD3, CD34, VHL, CCND3, HLA-B, HPGDS, CBLB, EZR, VCP, DDX1, PIK3CB, DROSHA, IL6, SERPINE1, SUMO1, FBL, PIK3CA, USP15, PSMC1, EIF4E, MAPK8, CCL5, ITGA5, USP7, NMI, MAP1LC3A, POLD1, CAMK2D, STAT1, F10, NOS3, BAX, IL5, PIK3R2, PIK3C3, BCL2L1, ARF1, PPIF, TFRC, EIF2AK2, HSPB1, PIK3R1, CBL, SRPK1, RELB, BAK1, PALS1, FOS, CCL2, EEF1A1, SLC3A2, CD14, ITGB1, PHB1, KPNA2, TRIM25, ITGA6, MBL2, ATP1A1, BCL2L2, CD46, UBE2I, HPN, PIK3CG, CD4, ISG20L2, RUNX1, CD3G, PML, HLA-A, APOD, HFE, PPARG, ANXA2, CCR5, SPTAN1, PRKRA, SPI1, MAPKAPK2, UBB, LCK, CEACAM1, SOD1, TRAF3, DDX5, IRF1, CD40LG, CREBBP, CTSB, PIK3C2A, CCL3, IL1B, CDK4, IL4, CD81, IRAK3, MAP3K11, TLR10, JAK1, GBF1, HSPA5, FURIN, MAPK1, BAG3, CD79A, ADA, ICAM1, HLA-C, ICAM3, PLA2G4A, ACE, PSMC6, HNRNPA1, KPNA4, IRF3, STAT6, MAPK14, TFR2, CASP8, TJP1, MYOM2

Column: 20210710-supporting_information_table_s8_bbab373.xls-A_ds_statistics-Unnamed_21
Genes (113): HAVCR1, FCER2, CXCR3, PLA2G2D, IL13, SMAD7, ANXA11, ANPEP, CTRL, ENPP1, IFI27, CXCL11, CCR3, CD3D, GZMA, ITGAL, CARD9, PCSK7, CCL4, CXCL10, GNG4, CAPRIN1, SPINT1, CCL7, NLRP12, GNB2, IFIH1, CEMIP2, RIGI, GNAS, IFNAR1, PCSK5, G6PD, SOCS3, CEACAM3, MASP2, HLA-DRB1, SH2D3A, STAT2, CLEC4M, CSF2, GNG2, ATP6V1G1, ICAM2, NOP53, GNAI1, CRP, ZCRB1, PIK3CD, PRSS2, CCL11, BMP6, ADAR, CAPN5, EIF2AK4, LMAN1, RHOB, HELLS, PTGDR, GOT1, FAH, PPP1R15A, ANXA5, CAT, RAPGEF3, CEACAM5, STING1, IFI30, TRIM56, MX1, LCN2, PVR, CST5, ISG15, LCN1, GNG7, NUDT2, IFNA1, PTGFRN, NPTX1, CXCL9, OAS1, UBD, DEFB4A, DPP4, CXCL2, GNAI3, GPT, GNB1, FCGR2A, GNA11, APLN, IFITM2, HMOX1, ALCAM, SLC40A1, ISG20, EIF2AK3, HAVCR2, IFITM1, MAVS, ERN1, PI4KB, PYCARD, CD209, TOLLIP, PGLS, C8G, SRFBP1, SARS1, CCR1, GNG5, ITGA1

Column: 20210710-supporting_information_table_s8_bbab373.xls-A_ds_statistics-Unnamed_23
Genes (32): CHKB, IFNG, ADAM17, TTR, CSNK2A2, NFKB1, ATF2, CALM1, PTGS1, APOA1, PRKCA, PRKCB, PHB2, TF, TNF, GRB2, APOE, GAPDH, EGR1, ACE2, AHSG, PRKCE, RELA, CTSL, PTGS2, RB1, CASP3, POU5F1, ALB, CST3, PRKCQ, TP53

Column: 20210710-supporting_information_table_s8_bbab373.xls-A_ds_statistics-Unnamed_25; 20210710-supporting_information_table_s8_bbab373.xls-A_ds_statistics-Unnamed_29
Genes (6): PRKCB, PRKCQ, APOE, PRKCE, PRKCA, PHB2

Column: 20210710-supporting_information_table_s8_bbab373.xls-A_ds_statistics-Unnamed_26
Genes (86): FGF2, IL10, IL4, SUMO1, EEF1A1, CD3G, MAP1LC3A, ADAM17, IL1B, TGFB1, SHC1, VCP, CASP8, BCL2, NFKB1, AQP1, NPM1, TRAF6, SOD1, CASP6, STAT1, BAX, CREBBP, CD4, TXN, TTR, F11R, CDK4, RUNX1, MYOM2, APOBEC3G, TJP1, RELA, PIK3CB, TFRC, EZR, ATF2, NOS3, LCK, CASP3, CTSB, CBL, CANX, RB1, ITGB1, JAK1, APOA1, ATP1A1, TNF, STAT6, USP15, TP53, ICAM3, VHL, ALB, MAPK1, CEACAM1, SMAD3, SPTAN1, SCARB1, GRB2, CREB1, PRKRA, EIF2S1, MAPK14, EIF4E, SLC3A2, TF, HLA-A, CCND3, MAPK3, HSPA5, HSPB1, PHB1, DDX5, EGFR, GNA13, CD34, UBE2I, FBL, CALM1, BAD, PPIF, ANXA2, GNAI2, PTBP1

Column: 20210710-supporting_information_table_s8_bbab373.xls-A_ds_statistics-Unnamed_27
Genes (227): CCR5, ICAM1, DUSP1, SPI1, IFITM2, BMP6, CD14, CSNK2A2, TRIM56, CCL5, USP7, ENPP1, NPTX1, FURIN, PGLS, EIF2AK4, MBL2, GNAI3, IRF3, TFR2, PPP1R15A, CD3E, CEMIP2, TLR10, HFE, FAH, HPN, NLRP12, DEFB4A, SRPK1, RIGI, CAMK2D, LCN2, PVR, KPNA4, PIK3CA, MX1, CCR3, CAPN5, HELLS, NUDT2, GNB1, MAP3K11, RHOB, MCL1, PTGS1, PYCARD, BAG3, PARP1, DDX1, PIK3CD, SOCS3, ACE, BID, BECN1, SGTA, CST3, CBLB, ANXA5, PCSK7, KPNA2, GAPDH, PIK3R2, HLA-C, ISG15, CEACAM3, ANPEP, MAPKAPK2, GNG4, MAPK8, PIK3C2A, MCRS1, CTRL, SARS1, ITGA6, POLD1, IFIH1, CXCL9, GNA11, MAVS, APOD, RELB, RPS27A, AHSG, CXCL11, CCL2, ISG20, UBD, PAK2, PIK3CG, GNB2, EGR1, TRAF3, BCL2L1, CCL3, ITGA1, KPNB1, GZMA, PIK3C2B, SLC40A1, STING1, F11, IL2, IL16, ITGA5, IFNG, CSF2, IL6, CD81, CP, PI4KB, PPARG, F8, G6PD, CXCL8, IFNAR1, GBF1, GNG5, ADA, GNAI1, IL13, NOP53, GNG2, EIF2AK2, IL1A, FCER2, CD46, RNASEL, APLN, OAS1, HLA-B, PTGDR, GOT1, CD151, CARD9, CLEC4G, POU5F1, PIK3C3, CTSL, C8G, LCN1, ADAR, GNG7, IFNA1, ATP6V1G1, CCL7, CAT, NMI, HSP90B1, CST5, HPGDS, PALS1, GNAS, TBK1, PTGFRN, BCL2L2, HMOX1, EIF2AK3, TRIM25, DPP4, CD40LG, VAPA, F10, ALCAM, CAPRIN1, PLA2G4A, ACE2, IFITM1, HAVCR1, RAPGEF3, CRP, DDIT3, SMAD7, IL18, ANXA11, IFI30, CXCL10, ARF1, ZCRB1, PIK3R1, CCL11, CCL4, STAT2, SH2D3A, MASP2, GPT, SRFBP1, CXCR3, UBB, TOLLIP, FCGR2A, SPINT1, NOS2, IFI27, PCSK5, CCR1, PSMC1, CD3D, CEACAM5, PPIA, IFNB1, HNRNPA1, CHKB, HAVCR2, ICAM2, PRSS2, CLEC4M, ISG20L2, CD209, RCHY1, CXCL2, PLA2G2D, PML, PSMC6, DROSHA, SERPINE1, BAK1, PTGS2, FOS, LMAN1, CD79A, IRAK3, ERN1, HLA-DRB1, ITGAL, IL5, IRF1

Column: 20210710-supporting_information_table_s3_bbab373.xls-A_Disease_targets_distribution-COVID-19_disease_targets_distributed_in_the_disease_module
Genes (260): CSNK2A2, SLC3A2, CXCR3, CASP8, ACE, ACE2, MCRS1, IFNG, CTSB, CCL11, CASP6, TTR, CST3, CXCL2, STAT6, NOS3, CLEC4G, PRKCE, AQP1, PRKCA, GNAI1, BCL2L2, LMAN1, NFKB1, MBL2, CXCL10, GNG4, MAP1LC3A, ISG15, IL1B, IRF1, EIF4E, DDX5, PTGDR, IFITM1, ALCAM, FBL, CAMK2D, PVR, FAH, TRIM25, CP, ADAM17, PIK3C2B, CEACAM1, F10, CCL2, IFNA1, CD40LG, HNRNPA1, BAX, NOS2, STAT2, EIF2S1, ATF2, ICAM2, PIK3CA, GNA11, DDIT3, USP15, ICAM3, ANXA2, TJP1, SMAD3, SERPINE1, PHB2, CXCL8, PCSK7, GOT1, RELB, CAT, MAVS, MAPK14, TLR10, CD79A, HFE, FCGR2A, MAPK3, IRF3, ICAM1, BAD, STING1, ARF1, BECN1, PGLS, SOD1, BID, ADA, CARD9, PTBP1, CD3D, CAPRIN1, SH2D3A, HSPA5, IL16, IL2, SHC1, UBE2I, CBLB, PPARG, TFRC, MCL1, PRKCQ, PML, RPS27A, MAPK1, POLD1, TF, GNG5, CD4, CHKB, CTSL, MAP3K11, FOS, SGTA, GNG7, DUSP1, IL6, CREB1, KPNA4, CREBBP, PARP1, EIF2AK3, FGF2, GNB1, DROSHA, PIK3CD, GNG2, BAG3, LCK, PPP1R15A, TP53, GNAI3, STAT1, DPP4, AHSG, RIGI, EEF1A1, TBK1, PTGFRN, PIK3R2, ISG20L2, VHL, CXCL11, CD81, PRKRA, IFNB1, F11R, PYCARD, HPGDS, TRAF6, VCP, CANX, PIK3C3, CCR5, HSP90B1, SRFBP1, TRAF3, HLA-C, IRAK3, PHB1, UBB, RELA, ITGA1, RB1, PIK3R1, PSMC6, BCL2L1, TNF, PPIA, TXN, DDX1, EGR1, ATP1A1, CASP3, CCL3, KPNA2, GNB2, EIF2AK2, PIK3C2A, CCR1, IL18, BCL2, HLA-A, SOCS3, CD3G, PTGS1, CD151, RUNX1, PIK3CB, CD209, TGFB1, NMI, CCL5, HLA-B, APOD, CEACAM3, CLEC4M, CCND3, BAK1, USP7, CBL, PIK3CG, SCARB1, MAPK8, GRB2, G6PD, TFR2, VAPA, SRPK1, NOP53, APOE, ALB, ITGB1, IL4, SPI1, APOA1, MAPKAPK2, PCSK5, PAK2, CRP, CDK4, IFIH1, GNA13, ERN1, F8, PLA2G4A, CD3E, SMAD7, CCL7, CCL4, PSMC1, RCHY1, CD46, NPM1, ITGA5, IFI27, CCR3, CALM1, SLC40A1, PTGS2, SPTAN1, NLRP12, GAPDH, PRKCB, EGFR, CXCL9, KPNB1, MX1, SARS1, JAK1, IFNAR1, ITGA6, IL13, GNAS, SUMO1, ITGAL, GNAI2, HSPB1, EZR

Column: 20210710-supporting_information_table_s3_bbab373.xls-A_Disease_targets_distribution-Unnamed_1
Genes (259): IRF3, GNAI3, CCL5, CD46, EZR, CCR1, CALM1, ACE, PARP1, SARS1, BCL2L2, PIK3C2B, CD81, APOA1, CXCL9, PSMC1, CD3D, PHB2, TGFB1, CXCR3, LMAN1, JAK1, HNRNPA1, CD4, PTGFRN, PIK3CA, PRKCQ, USP7, F11R, DDIT3, ITGA5, VAPA, FOS, KPNB1, PIK3R1, CAT, CTSL, SERPINE1, EEF1A1, GAPDH, IRF1, MAVS, ISG20L2, CASP8, F10, RPS27A, PCSK7, CCL4, ALCAM, PML, PAK2, CCL7, CASP3, GNB2, IFITM1, IL2, EIF2AK2, CD3G, ICAM2, PTGS1, EIF2AK3, EGR1, TRIM25, IL6, MCRS1, ERN1, CCL2, PHB1, SOCS3, RUNX1, UBB, PGLS, CD79A, USP15, DUSP1, CD3E, DPP4, HSP90B1, GNA13, MAPK14, PSMC6, GNG2, GNG7, GOT1, EGFR, PTGDR, PIK3CD, CP, MCL1, CTSB, GNA11, PTBP1, CEACAM3, CCR3, CD40LG, KPNA2, PLA2G4A, PIK3R2, CARD9, CST3, CLEC4M, IFNG, SH2D3A, ANXA2, STAT6, PYCARD, KPNA4, SRFBP1, MAPK3, CCR5, TNF, IL16, ICAM1, SLC3A2, PVR, GRB2, NOS2, CD151, TLR10, PPP1R15A, CHKB, IL1B, MX1, CCND3, SUMO1, DROSHA, ADA, GNAI1, TP53, IFNA1, SPI1, PPIA, STAT2, PRKCB, TXN, CAPRIN1, DDX5, F8, NFKB1, ATP1A1, APOD, NLRP12, ICAM3, NPM1, RB1, IRAK3, PRKCA, G6PD, AHSG, FBL, HPGDS, CXCL11, CBL, PTGS2, CSNK2A2, MAPK8, MAP1LC3A, AQP1, PIK3CG, CCL11, ITGA1, CAMK2D, SOD1, HLA-C, BAG3, IL4, SHC1, TFRC, CLEC4G, NMI, PIK3C3, TRAF3, GNG4, BAD, SMAD3, TRAF6, MAPK1, CANX, GNAI2, SMAD7, STAT1, GNAS, PRKRA, IFNAR1, UBE2I, VCP, SCARB1, ITGB1, IL13, FGF2, PRKCE, RELA, MAP3K11, EIF4E, SRPK1, MAPKAPK2, CREB1, CD209, PIK3CB, CXCL2, TFR2, ITGA6, GNG5, BECN1, HFE, TTR, TBK1, BID, DDX1, LCK, NOS3, IL18, HLA-A, HSPA5, CCL3, PCSK5, CEACAM1, NOP53, PIK3C2A, BAK1, FAH, SGTA, CREBBP, RIGI, BCL2, APOE, POLD1, ITGAL, BCL2L1, IFI27, ATF2, HSPB1, SPTAN1, CBLB, ADAM17, CXCL8, VHL, TF, PPARG, RCHY1, GNB1, ISG15, STING1, EIF2S1, TJP1, CDK4, CXCL10, CRP, ARF1, ACE2, BAX, RELB, IFNB1, SLC40A1, IFIH1, CASP6, ALB, FCGR2A, HLA-B

Column: 20210710-supporting_information_table_s3_bbab373.xls-A_Disease_targets_distribution-Unnamed_2
Genes (65): IL17A, LCN2, CST5, HPN, C8G, GBF1, IL1A, ISG20, TOLLIP, TRIM56, PRSS2, ATP6V1G1, SFTPD, GZMA, EIF2AK4, CEACAM5, OAS1, POU5F1, ZCRB1, IFITM3, TMPRSS2, FCER2, CEMIP2, MYOM2, DEFB4A, IFITM2, PPIF, F11, LCN1, RAPGEF3, PI4KB, HAVCR2, HLA-DRB1, ANXA5, PLA2G2D, PALS1, ANXA11, IFI30, CD34, APLN, HELLS, IL10, ANPEP, BMP6, NUDT2, CSF2, RNASEL, HMOX1, APOBEC3G, JPH4, SPINT1, IL5, HAVCR1, ENPP1, CTRL, UBD, IFNL1, NPTX1, CAPN5, FURIN, GPT, ADAR, RHOB, CD14, TMPRSS11A
